Paper: PMC11352964
Source: Rummagene, which extracts columns of genes from supplementary tables. Genes are given as human symbols even where the study used another organism, and not in the table's order.

Column: biomolecules-14-00933.nxml-Table_1-Unnamed_0
Genes (17): ANK3, BMPR1A, BMPR2, CSF1R, EPHA2, EPHA4, EPHA5, EPHB2, FGFR2, HMGB1, HSP90AA1, HSP90AB1, LYN, NRDC, NTRK1, ROR1, ROR2
